Paper: PMC9936689 (part 1 of 3)
Gene lists read by software from the paper's tables and supplementary files (Rummagene). Names were converted to human gene symbols, whatever the organism studied; row order is not kept.

Column: 40104_2022_811_MOESM6_ESM.xlsx-Isth_Pre-Protein-protein_interaction_network_of_all_sperm-interacting_proteins_in_the_pre-ovulatory_isthmus; 40104_2022_811_MOESM6_ESM.xlsx-Isth_Pre-Unnamed_1
Caption: Fig. 9B (see Additional file 10: Fig. S4 for other conditions and Additional file **6**)  Additional file 6: Table S6. Protein-protein interaction network from STRING of all sperm-interacting proteins in each region × stage condition
Genes (171): SPTAN1, PDCD4, RPS24, CLINT1, RPS3, EPHX2, DBNL, MAP2, KRT19, PRDX6, KRT7, PDLIM5, PRRC2C, EIF5B, CDC42, RPS3A, RPL6, ALDH1A1, TKT, HSP90AB1, RCN1, MAGED2, RRBP1, SERBP1, NHERF1, ANXA8L1, RPL4, TFG, SUGT1, G3BP1, NUDC, RPS7, PABPC1, EEF1A1, CIRBP, EPB41L3, CFL1, COPG1, TUBA8, UBA1, MAP4, OVGP1, SPAG1, RPS18, HSPA4, PDIA6, SNX2, EZR, AHNAK2, AIMP1, LRRFIP1, MYH11, RPL9, FKBP5, DNAJC3, SPAG9, EIF4G1, EPRS1, EEF2, YBX1, CAPZA1, TPD52L2, ARFGAP3, WASF2, RPL7A, RANBP1, YBX3, RPL18, BCAS1, PAK2, EPB41L2, VPS13C, RPAP3, RPS17, HSPA8, KRT8, LASP1, TPD52, MTHFD1, PPIA, CNDP2, NUFIP2, PDLIM4, FLII, ABCF1, RPS5, MAP1A, NAP1L4, CARMIL1, PDIA3, RPS8, CHMP5, IFT74, EIF3G, BIN1, MARCKSL1, HDLBP, RPS10, CTTN, PDCD6IP, CKB, PDLIM1, DYNC1I2, RPL17, RPS20, MAP1B, RUVBL1, STRN3, RAB5B, ALDH3A2, KIF13B, DYNLRB1, WNK1, SLK, FKBP4, TLN1, CDC42BPB, PDXDC1, TPM1, PDIA4, EIF2S2, FUS, TXN, KRT18, PHGDH, AHNAK, HSPB1, MYL6, NUCLEOLIN, RPL31, YARS1, COPB2, RAB1A, DPYSL3, TWF1, DNAJB11, STIP1, SNX5, TES, MYH9, CD2AP, RPSA, PPID, KIF5B, HSP90B1, DARS1, EIF3A, HYOU1, FLNA, RPL5, RCN2, CACYBP, AARS1, DYNC1H1, RPLP2, CNOT12, RAN, GAPDH, USO1, SCAMP3, HNRNPK, MYH10, DIAPH1, LARP1, ANXA2, PABPC4, EIF1AX, RPL3, EEA1, PDAP1, RUVBL2

Column: 40104_2022_811_MOESM6_ESM.xlsx-Isth_Post-Protein-protein_interaction_network_of_all_sperm-interacting_proteins_in_the_post-ovulatory_isthmus
Genes (93): AHNAK, RPS24, NUDC, FARSA, CFL1, MYH10, TFG, RPLP0, EIF1AX, RPS8, RPS7, RPL10, RAN, FKBP4, PABPC4, MYL9, NUCLEOLIN, RPL6, HSP90AB1, RPL7A, MYL6, RPL18, DYNC1I2, EIF3G, YBX3, CKAP4, PPID, MSN, RPS4X, MAP4, RPLP2, EZR, CTTN, CDC42BPB, PHGDH, ACTB, EEF2, NAP1L4, SUGT1, EIF2S2, CHMP5, RANBP1, RPL17, MAP1A, DPYSL3, HNRNPK, RPL26, EEF1A1, RUVBL2, RPS18, DYNC1LI2, AIMP1, MYH9, MARCKSL1, ABCF1, KRT18, KIF5B, G3BP1, BCAS1, MYH14, RPL5, ARFGAP3, PDXK, KRT19, RPL31, RPL9, RUVBL1, MYH11, RPS10, RPAP3, CAPZA1, RPL4, FKBP5, RPS25, PDIA3, ALDH3A2, RPS17, HSP90B1, DNAJB11, PAK2, ACTG1, CKB, RPSA, CLINT1, TMOD3, RPS3A, TPM1, HSPB1, PDLIM1, RPS3, HDGF, DYNLRB1, MTHFD1

Column: 40104_2022_811_MOESM6_ESM.xlsx-Isth_Post-Unnamed_1
Genes (97): CARMIL1, RPLP2, RPS8, NHERF1, RRBP1, MYH9, YBX1, PABPC4, PHGDH, LASP1, NUDC, PDIA3, RPL18, PPID, RUVBL1, MYL9, MSN, FKBP5, TMOD3, PDLIM1, RAN, RPL5, G3BP1, RPS3A, RPS10, CFL1, DYNC1LI2, RPL31, NAP1L4, DYNLRB1, TFG, RANBP1, NUCLEOLIN, PFKL, HSP90AB1, TPM1, RPS24, RPS18, RCN1, KRT7, RPL9, SUGT1, KRT8, EIF3G, ACTG1, DYNC1I2, AIMP1, KIF5B, CTTN, EEF2, UBE2N, MYH10, MAP4, TPD52, CKAP4, UBQLN1, MYH14, EIF1AX, RPL10, RPS7, PDXK, PAK2, MYH11, RPL26, RPL4, KRT18, KRT19, CAPZA1, SCIN, OVGP1, HSP90B1, EEF1A1, RPL17, RPS17, RPL7A, DIAPH1, FARSA, RPLP0, EIF2S2, EPB41L3, RUVBL2, BIN1, RPL6, MYL6, RPSA, YARS1, RPS3, HSPB1, FKBP4, EZR, TPM4, SERPINH1, RPS4X, RPS25, USO1, HNRNPK, RPAP3

Column: 40104_2022_811_MOESM6_ESM.xlsx-Amp_Pre-Protein-protein_interaction_network_of_all_sperm-interacting_proteins_in_the_pre-ovulatory_ampulla; 40104_2022_811_MOESM6_ESM.xlsx-Amp_Pre-Unnamed_1
Genes (144): CARMIL1, DPYSL3, RPS3A, AHNAK2, STMN1, RPS18, SERBP1, PLIN3, MSN, DYNC1H1, MARCKSL1, BCAS1, YARS1, RPS24, PABPC1, SPAG1, PPID, DCTN2, RAB1A, RUVBL2, MTHFD1, AHNAK, RPL7A, RANBP1, EIF3I, GSN, CFL1, PABPC4, RPL27, FLNA, RPL9, HNRNPK, PDIA3, MYL9, RUVBL1, NUCLEOLIN, HSPA8, KRT19, ACTG1, CLINT1, NAP1L4, MAP2, YWHAQ, RPLP2, PDIA4, ANXA4, EPB41, KIF13B, DIAPH1, ANXA1, NT5E, FKBP4, HSP90B1, TPD52L2, PTMA, RPL18, EIF3G, CAPRIN1, RPL26, SUGT1, TMOD3, CNDP2, RPL17, RPS7, ANXA2, RPS3, EPRS1, RPLP0, TPD52, RPL3, TPM1, RPL6, EIF1AX, HSP90AB1, G3BP1, AIMP1, MYL6, MYO6, CIRBP, KIF5B, EPHX2, DARS1, TFG, PPIA, CTTN, LARP1, LRRFIP1, CLIC1, RPSA, EFHD2, EIF2S2, MYH14, EZR, YBX3, PDLIM1, CTNNA1, RPL5, RPL13, SCIN, PDCD6IP, RPL4, CAPS, PSME1, PDAP1, DBNL, ACTB, LASP1, MAP4, PHGDH, FLII, RPS25, ABCF1, PAK2, CAPZA1, EEF1A1, NUDC, MYO1C, PRDX1, NHERF1, RPS4X, ALDH3A2, FARSA, DYNLRB1, MARCKS, GAPDH, RPAP3, TXN, RPS20, RPS8, EEF2, STOM, ENPP3, MYH11, VPS13C, ANXA5, KRT7, UBE2N, USO1, MYH10, PPP2R2A, YBX1, TPM4, OVGP1, MYH9

Column: 40104_2022_811_MOESM6_ESM.xlsx-Amp_Post-Protein-protein_interaction_network_of_all_sperm-interacting_proteins_in_the_post-ovulatory_ampulla; 40104_2022_811_MOESM6_ESM.xlsx-Amp_Post-Unnamed_1
Genes (94): RPL28, ANXA2, TMOD3, CTTN, MYO1C, MAP1A, YBX1, SNX2, MYH10, DCTN2, TUBA4A, SUGT1, RRBP1, MYH9, FLNA, ACTB, BIN1, MYL6, TPM4, MYH14, MAP4, PHGDH, PDIA4, ARFGAP3, CTNNA1, ACTG1, LASP1, VPS13C, RPAP3, HNRNPK, EEA1, FLNC, EEF2, DYNC1H1, NUDC, HSPB1, MYO18A, TPM1, ANXA4, FARSA, CKAP4, RANBP1, AHNAK2, MYO6, RPS18, RPS3, CNDP2, DCTN1, RUVBL1, EPRS1, GSN, KIF5B, RPS17, HSP90B1, A1BG, KRT19, USO1, FLNB, RPLP2, RUVBL2, EIF4A1, TLN1, RCN2, MTHFD1, DNAJB11, PAK2, RPS3A, HSP90AB1, ANXA5, KRT18, KRT7, AHNAK, RPS8, FKBP4, RPL9, RPL6, UBA1, MARCKSL1, RPS20, DYNC1I2, DARS1, EEF1A1, KRT8, MYL9, NHERF1, RPL3, GAPDH, HYOU1, KIF13B, PDLIM1, EZR, TFG, OVGP1, CLINT1

Column: 40104_2022_811_MOESM2_ESM.xlsx-Proteins_in_oviduct_fluid-Unnamed_2
Caption: A total of **2**  Additional file 2: Table S2. List of proteins identified and quantified in oviduct fluid (OF) from ampulla and isthmus at pre-ovulatory (Pre-ov) and post-ovulatory (Post-ov) stages and in OF-treated and control bull spermatozoa
Genes (2369): RPL17, MEAK7, TPD52L1, LTBP1, MYO1D, RPS4Y1, EEF1E1, YBX3, AMPH, PKP3, ATG2B, COG6, MAPK3, MAST4, PLCB1, MAP4, PRRC1, USP40, SORBS2, PWP1, RASAL1, COMMD10, PRKAR2A, SEC23A, CUL3, ATG7, RPS10, NCK1, MEIS1, GLOD4, ARPC1A, RPS20, TRIP10, ARHGAP8, RACK1, MYL6, EPB41L2, CRYAB, BPNT1, PSMC4, GARS1, DNAAF1, ANKRD44, UNC45A, HNRNPK, CAPS, NUDT14, MOCOS, RPL8, CAPN7, SEPTIN9, FBXO7, TTC38, CPPED1, KRT8, ARL1, DIS3L2, SEC14L4, ADPRS, MAPK8IP3, CDC42EP1, DRG1, BBS7, OSBPL2, APOA4, SRGAP1, ALDH1A2, ARHGAP5, PPCS, SH3BGRL3, GSTM4, PSME1, HBB, HSBP1, CFAP300, GSTA4, COL14A1, GBF1, NME2, GDA, CORO1B, EPS15L1, GART, VWA7, MTHFD1, PDCD6IP, ELP3, ARSA, PDLIM5, GFPT2, SOS1, BLVRA, HNRNPF, PLEC, SPAG7, BGN, EIF3B, PACSIN2, PEPD, YWHAB, NUDT5, CRYBG2, VPS35L, GNE, TTC12, NAP1L4, MANF, TMPO, HNRNPA2B1, ENOPH1, IDH1, CAPRIN1, CDC42BPA, LDHB, TBCB, TAB1, LSM3, PPP1R11, ANXA7, PLG, ATP6V1G1, USP8, SEPSECS, MAP3K4, LAMTOR2, ARHGEF1, TP53BP1, NIBAN2, NFKB1, BAX, IQCE, ARHGEF16, FLII, RPS5, PTPA, ELMO3, PFAS, SPATA18, SWAP70, KPNA6, FAM120B, IRF6, TBC1D8B, COMMD2, RPL27A, EDC4, UGGT1, BIRC6, RPL31, MTAP, AMY2B, IMPA1, PPM1G, ACAT1, FBP2, CACYBP, BLVRB, MRTFB, FKBP3, ANXA6, UBAC1, PRKAG1, RPL12, RPL10, FLAD1, SEPTIN7, NSFL1C, VARS1, ADGB, GNAI3, SEC31A, EPS15, EIF4B, HSPA1A, MAP7D1, ANXA4, PAFAH1B1, PPP2R5D, BABAM2, ARPC5L, UBL4A, COMMD3, HNRNPM, EIF3D, OSGEP, ANKFY1, RPL24, NAXD, NT5E, METTL26, ZFYVE16, PDE3A, ELP1, ASMTL, VPS13C, PSMD11, LACTB2, APEX1, SRP72, CARNS1, APOA2, GSS, PODN, PDCL, DAW1, CSTB, SOD3, USP7, RBKS, MID1, MYO1E, COG8, PPP1R2, GNAS, GSTA1, WASHC3, FKBP2, NCS1, CAB39L, MB21D2, CCDC91, IKBKB, RTCB, CGN, RAP1GAP, S100G, NAA15, PMVK, ARFGAP2, ATP6V1C1, GSK3B, CEP43, MSH2, RAD50, TPPP3, CUL4B, MARCKS, SNX1, PRUNE1, DNAAF10, CNN2, PLCD1, PIK3C3, RP2, ACACA, PGK1, TSLIG1, COPA, THTPA, RAB11B, CC2D1B, UPK3BL1, EIF1B, FAF1, IGF2BP2, KATNA1, RPS3A, SNX6, GSPT1, RELCH, STAU1, EHD1, DNAJA2, PCBP1, PKIG, DENR, EIF3L, AEBP1, DCPS, UBE2M, HCFC1, GAMT, SPARCL1, GSN, TATDN1, G6PD, HARS1, THOP1, KHSRP, DCUN1D1, SHPK, AHNAK2, DCXR, PACS1, HECTD4, AK2, PSME3, PKP2, SEPTIN6, RNF214, RAB3GAP1, IARS1, RPL28, S100A14, UBQLN1, LMCD1, FASN, NUP214, APPL2, DDX3X, ATP6V1H, RPS15, GCHFR, C5, IPO7, THYN1, XPOT, DDX6, RCN3, SEC14L3, ACLY, ARPC3, KIF27, SHTN1, TLN2, SAFB, RHOA, AP2A1, TRAPPC6A, GIMAP4, OGFR, DOCK7, UBE2L3, TPRKB, EIF2B5, RILPL1, BIN1, EIF4EBP2, AKT1S1, CIRBP, CST6, BTF3, PSMD7, ARID1A, EPCAM, TBCC, LPP, ARHGDIA, PYGB, HNRNPDL, CAPSL, NARS1, RPL21, PFKL, PPIL1, GNPNAT1, GNAQ, LAMTOR5, FERMT1, LYPLA2, RPS11, FKBP4, ACTN1, STRIP1, ROPN1L, STX7, ASNS, MAPK14, MYH9, IFI44, UAP1, CCT2, NID1, GET3, FIS1, NSUN2, PFDN5, DHRS12, RAB14, PPP3R1, PTPN6, TUBB3, NBEAL1, PPP6R1, ANP32A, TRIM25, DNAJA1, GTPBP1, FCHSD2, UBE2O, ANPEP, GPS1, HNRNPU, PSMA5, PPIE, ACAT2, ATP6V1B1, FSD1L, PTPRK, ARHGEF12, FAHD2A, EIPR1, IMPDH1, ARHGEF18, RBBP7, KLC2, CDH2, PPP2R2A, BZW1, ARFGAP3, DGKB, TRIOBP, GOLPH3L, ADPRH, DYNLL2, CRELD2, CYRIA, ACTR1B, RAP1A, STK4, RPL7, FHIT, RPL13A, LMAN2, LRRC40, PSMA7, HIP1R, TRAPPC11, IFT140, RPL5, UBA7, ARFIP2, SIRT5, DCTN1, ATXN2L, MVP, TCAF2, ATXN2, ARB2A, PRDX6, CRABP1, SET, UBA2, AKR7A2, G3BP2, SH3GLB1, PCBD1, TJP2, IFT38, TWF2, TPM4, PPP1CB, KPNA4, PPIH, GUK1, RO60, AHCY, HIP1, NQO1, NUB1, ACYP1, AKR1B1, IAH1, GNPDA1, ENPP3, RHOC, MTR, HNRNPD, EPRS1, STMN1, PRMT3, CBL, SGSM3, MRI1, STAM2, PMM2, CANX, DNAH6, FADD, COG3, PARK7, PPME1, UCHL3, DPP8, RSPH4A, OGT, VAPB, TPD52L2, CCT8, S100A2, CHMP5, CUTA, HSPA4, GMFB, PIK3R1, AIMP1, PPIP5K1, PA2G4, KRT19, SEPTIN5, TTC8, ELMO2, PSAP, R3HCC1, A1BG, SERPINA5, GID8, ARHGEF38, LRSAM1, CD109, HNMT, OSBPL3, MYO1B, GUCY1B1, SPAG9, IPO4, YWHAG, NT5C3A, DBI, USO1, PLTP, COPB1, AKAP12, DNAI2, KIF1A, IFT122, ASRGL1, SCIN, NPEPL1, TNFAIP8, GALE, GCLM, XIAP, TSC22D1, MAP1A, ELP4, GBE1, CNTN1, RAB11A, OSBPL10, AP1M2, CALU, CHORDC1, LTF, AKAP3, TUBB4A, AAMDC, HERC6, SH3BP1, ANO1, SKP1, CCT6A, LDHA, AMDHD2, C6, RAB8A, FBXW9, SSB, RABEPK, TPPP, CSPG4, GOLGA4, PSMD12, CNOT1, LGALS7, HPRT1, HDAC6, HDAC4, ALDH7A1, SPTBN1, GM2A, KTN1, TUBA4A, GCN1, PDLIM1, PREPL, ALDH1A1, OSBPL9, EHD4, LSM7, ABHD14B, ZPR1, NRCAM, QDPR, METTL27, MON2, RPL7A, AAK1, UBR4, ATP6V1E1, RARS1, NELFA, RPS6KA3, TBC1D15, LZTFL1, RIPK1, CARS1, MFGE8, CCDC12, COL12A1, G3BP1, CA2, DYNLRB1, SETD7, ARHGEF7, RPS24, YBX1, TKFC, GGT1, MSLN, GGA1, GAK, PSMB2, NACA, HSPH1, GAA, CRYZ, ARHGAP32, DARS1, TRAPPC4, PATJ, DHX15, AVL9, UCHL5, FBP1, THAP4, CAPZA1, BAIAP2, PLS1, SARS1, EIF1AX, NIT2, NAA30, QARS1, PFKM, EPS8L1, DHPS, IDI1, HSPB6, C2, FKBP9, DPY30, RALGAPB, C4A, SERPINA1, SERPINB1, EIF3I, LSM8, NSMAF, AHCYL2, ALB, TRMT112, FLNB, RAB5B, GSTA2, ABRACL, SMAD4, EIF3H, TXNRD1, COPS6, HMGB3, HEBP2, SAR1A, MACF1, HUWE1, GET4, STK10, GIT1, UBA6, CTNNB1, PRPS1, PEBP4, PSMC1, PSAT1, SEPTIN11, VBP1, GALM, MAP4K5, LUM, RPLP2, PDCD6, SHFL, SHC1, GMPPA, RPS25, PEF1, SPAG1, HAT1, PSMG3, TPM1, EIF3E, TPI1, CHMP4B, P4HB, BTF3L4, PRPSAP2, PSMA4, RPS8, PFDN2, XDH, MARS1, IGF2R, S100A13, AK1, PIH1D1, NFKB2, UACA, PFDN1, THUMPD3, CKAP4, HPX, ITIH2, ARF1, AIDA, DNAJC10, LPIN3, PLCG1, PRPS2, RPL18, SAE1, PEX19, CAPZB, CAP2, M6PR, ANK3, GAB1, MAPRE1, TAX1BP1, SNX27, MMS19, NUCB2, KIF3B, APBB1, CHN1, FTH1, VPS35, ANKRD28, LRRC46, RAB1A, PSMA1, CSNK2A2, HYPK, LIMA1, CFI, GGACT, PPP6R2, ULK4, AKAP4, GFUS, RABL6, SELENBP1, OXSR1, TNS1, MDH2, DNAI1, CLUH, TIPRL, ODAD4, SERPINF2, GPD1L, C12orf57, MBLAC1, FAM13A, LZIC, XRCC6, USP15, PSMG1, TPM3, DOCK5, RPL4, DNAAF2, FCHO2, COMMD6, EEA1, PRDX2, TBC1D17, WARS1, EIF3A, ELP2, USP19, HEXIM1, DNPEP, UAP1L1, GDPGP1, SLK, RWDD1, LLGL2, EPB41L1, PLPBP, TCP1, HBS1L, EIF4A3, KYAT1, YTHDF3, AHSA1, PVALB, S100B, RPL19, EPHX1, NAA25, PKHD1L1, WDR35, FGD4, WASHC1, EEF1D, PYCARD, PHGDH, PAK2, SERPINB6, RPS7, UFD1, SNTB2, CROT, TNS3, PCNA, TBC1D9B, ACTR2, PODXL, BAIAP2L1, PSMD13, IDE, DYNLL1, CFL2, MYO18A, INPP5F, TBC1D2, FN1, SEPTIN10, BBS4, TARS1, EHD3, PTPN12, HECTD1, RCN1, RPS6KA1, PREP, CTPS2, TPD52, MYO1C, TF, RAP1B, MAP1S, MDH1, MOCS3, ARFIP1, MTHFR, PPIA, GPI, RPL11, EIF4G2, PGLS, BAD, STOM, CCDC93, SEC13, PFDN6, ECPAS, FBXO2, GLMN, COMMD1, C8A, TSNAX, PPP2R5E, ACBD3, PDE12, EZR, ACAA2, SAMHD1, PAOX, ANKRD17, SCFD1, PGAM2, MARCKSL1, PNPO, EPB41L5, AHNAK, EPM2AIP1, PKM, NT5C3B, STAM, FKBP5, EIF2S2, SH3GLB2, TUBGCP2, NQO2, PFN2, FAM169A, EEF1A2, HDHD2, DNAH9, MYO6, SUB1, CKAP5, GPX1, SLC34A2, CZIB, EIF6, AACS, DNAJB13, CFAP36, PDCD4, EPB41, STAT3, S100A4, PSMD14, CC2D1A, ARL2, PRRC2C, RPL14, STRN, TNPO2, FCSK, EPS8L2, PYCR3, F13A1, COG7, DDB1, NANS, ADSL, TSN, TST, PIP4K2A, ALDH2, COPG2, COPS7A, DNAJB11, IL1RAP, EPN2, COPS3, OTUB1, RABEP1, TSC1, ACTR1A, ORM1, FAH, GUCY1A1, RPS3, RANBP3, NUFIP2, TP53I3, PDXK, COG4, LCP1, GNAI2, POMP, PURA, HK1, WDR44, ATP5F1B, DNAJC2, PYGL, CIB1, OCRL, CAPN5, SRSF2, ARPIN, PDLIM4, SNX9, YWHAE, ALDH1A3, TRIM2, GSTM1, MAP2K4, NAALADL2, EXOC8, ITGB1, FGG, SND1, CPNE1, AGR2, RSPH10B, PSMB1, UCHL1, PDCD10, RABL2B, NAMPT, HIF1AN, ACTR10, SNAP29, PDCD5, PBDC1, OSBP, FUS, HSPA9, YWHAH, ILKAP, HOOK3, PDIA3, UBAP2L, SPAM1, CCDC8, SERPIND1, PRELP, SEPTIN2, FLNA, NT5C, DIAPH1, THADA, MYH11, DSG2, STIP1, RPE, ARMC3, LIMD1, CCS, WASHC5, MAP3K7, ENO2, ERP44, PAPSS1, EIF2S1, CUL5, ACTR3, VSNL1, GOLPH3, CLTA, QTRT1, TIMP2, CYFIP2, SMUG1, PSMA3, NPLOC4, PLXNB2, PABPC4, MPP7, PRDX5, SNF8, CAPNS1, VAC14, GLRX, SCN2A, PHAX, AGT, RPL10A, TIAL1, NCDN, STAT2, CCDC50, DIP2B, RHOG, APEH, AARSD1, ADD1, SPR, PPCDC, RPS4X, STAT1, PARVA, IFT46, RPRD1B, CEP41, PPM1E, CNPY2, EEF2K, ECD, CTSL, CHMP4A, B4GALT4, ARPC2, FUCA1, SDCBP, UBC, COPS5, HDGF, UBXN6, XPNPEP1, MOV10, SDF2L1, ABCE1, EIF2B4, UEVLD, SERPINB13, GOT1, WDR70, ACP1, ACSS2, SQSTM1, SRGAP2, BACC1, FYCO1, ACE, AP2A2, COL6A1, NUCKS1, RIDA, PALD1, PDXDC1, PTMA, PPP3CA, PARP4, GLRX3, BRAF, TMOD3, CDCP1, ME1, PFN1, SPTAN1, HDAC10, GPCPD1, DCTN2, TES, EHBP1L1, RIC8A, CFAP161, DDX39A, AP1B1, AFDN, RSPH1, RPS2, APAF1, PPA1, SRA1, KPNB1, FBXO3, TBCD, RPS6KB2, VWA5A, ACTB, OTUD6B, CD99, PGM1, IGBP1, ALAD, PAIP1, DYNC2I1, ITGB4, KATNB1, SPA17, FKBP15, PIP4K2B, EIF5A, LAP3, DPP9, IFT57, NXN, ENSA, PCNP, LRRC47, DNAJC8, MYO9B, PRKAR2B, COASY, CAB39, LSM5, PPIB, SIRT2, LCMT1, NAGK, DCAF8, MTMR6, FPGS, DCTPP1, SDF4, SPP1, FDPS, CHMP7, RPS18, PDXP, RAB2A, CPQ, RAD23B, RPA2, NAA10, HIBADH, ATOX1, ACO2, UBR1, NEDD8, MESD, ERC1, KIF5B, EIF2B1, UBE3C, PICK1, DNAJB2, ERAP2, FBLN1, DSP, GDI1, RPL26, CALR, SSH3, YES1, COPS4, DNM1L, GSTT1, EIF2B3, PPP1R7, HECTD3, SCYL1, PSME2, MLST8, WDR19, MCTS1, MAPK1, CTTN, RPS13, COMMD9, FAM151B, DHX32, SLC2A3, SYNE2, PPP6R3, KIFBP, AMPD2, VCP, RPGR, PTPN23, USP4, EIF5B, CNOT3, NUDT1, LTA4H, HADH, TRNT1, CCDC40, CNP, WDR77, PSMD4, FH, CARM1, HAGH, ATG3, PSMD1, BBS2, SERPINA7, MUC1, PRRC2B, SH3BGRL, MTPN, CTNNA1, S100A16, CUL4A, PPIP5K2, NADSYN1, DMXL1, CSK, GNPDA2, PIR, PIGR, TPPP2, TXNDC5, PGD, RPA3, AK7, OTUD4, LXN, PPP1R12A, GMDS, CAPG, CLXN, PTPN13, TKT, SPATS2, GALK1, ALPL, ETF1, DNAH7, NUDCD3, NPL, ATE1, CFAP70, USP47, PIN4, TTLL12, NEK9, ENO3, RAB5C, GYG1, ACTL6A, A2M, TGFBI, STXBP2, EIF4H, UBXN7, PSMD3, RUVBL2, CCDC9, NAE1, AZGP1, PTGR2, MINDY1, WDR1, CERT1, IPO13, PPP2CB, GSTO1, EIF4G3, PTRHD1, PXN, UBFD1, DENND10, STX12, ATP6V1G3, ARHGEF37, ALS2, CLASP2, UPF1, DNAAF6, CIAO3, CSDE1, PTBP1, SPART, ODF2, PLCG2, PHPT1, HEATR5B, NSF, IFT43, CFL1, RAP1GDS1, SH3BGRL2, NDRG1, YWHAZ, DDT, ARFGEF3, DCTN3, MIF, MPI, CSRP1, FCGBP, UGDH, RNF114, EML3, RAB23, SEC23B, EEF1B2, C2CD5, SKIC2, SUPT5H, RABGGTA, CLINT1, RPS21, MUC4, DYNC1H1, PSMD9, CCT7, CFH, CFDP1, GSTM3, IPO11, STK3, LRATD1, BCAM, ZFYVE9, ACAP2, PEA15, LANCL2, TRAPPC8, EIF4G1, STARD5, RASA1, ACY1, UBE2V2, MAPDA, HDDC3, ADSS1, CRYL1, CFAP298, DHDH, C3, TUBB, AP2B1, DBNL, YWHAQ, BBS9, IKBKG, MYCBP, PRKCE, SULF2, STRAP, VTA1, CP, DYNLT1, IFT81, CAPN1, ACTC1, WBP2, UPK1B, ALDH9A1, PRKAA1, ATP2B4, XYLB, PSMC3, TLN1, ILF3, BCL9, PIK3CB, TWF1, ANP32B, SH3PXD2B, RABEP2, DPYSL2, UBQLN2, TOM1, SEC23IP, PLS3, MAN2C1, FTL, GCLC, CEMIP, NPM1, SRGAP3, ILF2, CAST, AFTPH, CCT5, PANK4, NTPCR, ARHGAP18, IDH2, GDI2, STARD10, CTSD, UBA5, AP1M1, C9, GMPR2, MME, CD9, CAPN2, SGTA, SAR1B, AIMP2, SEC24B, RDX, TBC1D10A, ADH5, ITGA6, CALCOCO2, CSE1L, PGM2L1, ITPA, HSPD1, FAM120A, DCTN4, HSPA6, ARHGAP27, NRBP1, DOHH, ATP2B2, CFAP20, EPB41L3, TUBB2B, PSMF1, MAGED2, PGR, ERO1A, TALDO1, XPO7, HNRNPAB, COPS8, MAP1B, AFAP1L2, PKN1, FUBP1, CBX3, DNM3, ACOT7, COG2, PPL, ATP6AP2, ACTN4, RPS14, DYNC2LI1, PAPSS2, VPS37A, DST, GRIPAP1, TBC1D4, EEF1G, EXOC6B, TRIM47, TEP1, EEF2, ATG16L1, SRRT, STK24, FRYL, FNBP1L, AP2M1, DNAJC13, PCMT1, DSTN, PDE4DIP, RANBP2, DPYS, SFN, CPNE3, KATNIP, UBXN1, STRN3, ENO4, WDR73, RIGI, PITPNA, PYM1, NUCB1, AOX1, SSU72, POLR1C, XPO1, PSMD8, OXR1, CNDP2, AGTPBP1, ATP6V1F, CCDC186, NHLRC2, ANXA11, CTBP1, CDC42, PSMB8, P4HA1, HSPBP1, SYK, TMBIM1, SPAG6, HEXD, RAB3GAP2, PAICS, VIPAS39, TAB3, ENPP1, NUP62, HIKESHI, SERPINF1, FLYWCH2, ACO1, VPS52, HSPA8, LASP1, LGALS3, BAG3, WNK1, BROX, RPAP3, ARFGEF2, NUDT9, S100A1, PUS7, PAK1, DHX9, CLIC1, TTC21A, CNRIP1, RASSF4, VIM, DYNLRB2, FPGT, LIN7C, TTC27, S100A10, STAT5A, IFT22, DDX1, NCKAP1, EEF1A1, BAG1, ISOC1, F2, CYFIP1, VAV2, PKIB, VCAN, RBM39, AKAP14, HDDC2, PDAP1, MYL9, FARSA, SLC1A1, LRRC23, EIF4A1, GALK2, PIK3R4, IFT70A, RPL3, CLTC, QPRT, DTD1, MIEN1, SNU13, NDRG3, GOPC, DNAL1, CASK, ABCF1, LSM1, IRAK4, TAX1BP3, UFM1, CDH1, ANXA1, REPS1, RPSA, PRDX4, NAGA, SEC24A, RAB1B, BPGM, PPP2R1A, ZNG1A, GANAB, GNA13, SCLY, RPS9, IFT74, PTER, PLIN3, PIP4K2C, FAM114A2, GPRC5C, BASP1, PGM2, TXNDC17, DNAJC3, GOLGA3, SUGT1, VPS50, FN3KRP, GAPDH, RAB7A, TRAPPC12, VCPIP1, RBBP9, RPAP1, DPCD, ENPP5, DCDC2, ARPP19, RAI14, METAP2, NAPA, DPP3, ABI1, AGA, TCEA1, PSMD5, RELA, MYO5B, ENAH, BAG5, HDGFL2, CRKL, LRBA, CAMKK1, HSD17B10, ENO1, CROCC, CCDC43, CLIC6, CRB2, CDC37, BAG6, TJP1, EIF4E, ITIH4, GOLGA2, GIPC2, ARFGEF1, IFIT5, COPS7B, RHPN2, COPE, ENOSF1, DDHD2, NPEPPS, ADRM1, NASP, MYOF, KRT18, DLGAP4, DCPH1, PGP, VPS51, PIK3AP1, SF3B2, CCDC25, MSN, RPS19, PRKCD, DNAH1, CAD, IFIH1, AS3MT, CBR1, DOCK9, NENF, KIF5C, NMT1, AIP, MAT2B, PROM1, SNX4, CAP1, NUCLEOLIN, KCNRG, TACC2, PDPK1, MYO5A, AK9, WDR54, ROCK2, CAMK2D, DAPK2, EFL1, NRDC, GFPT1, GOLGB1, SCAMP3, CTPS1, TUBA3C, PABPC1, STAT6, MSH6, VPS33B, CBS, PLEKHS1, CKB, LARS1, RPL6, APRT, HYOU1, PTPRF, EIF3J, YARS1, PNP, ANKRD13A, FBXO6, AIF1, COBLL1, TPT1, BCAS1, S100A11, ZZEF1, TGM2, RPS28, CSNK2B, ADD3, DNAJC7, PITHD1, ATP6V1D, MAP2K1, CNPY3, CAT, EIF5, EPN1, OLA1, NHSL3, ANKMY2, ENPP2, NUMA1, RTN4, COG5, BRCC3, TRIP11, ARL3, PSMB9, BCAS3, SF1, AGFG1, PSMC2, CYB5R4, FGB, DDAH1, HMBS, CDC42EP4, TNPO1, DENND4C, APPL1, PPP2R5C, EIF2S3, PGM3, MINDY3, KIF21A, NUP54, MPPED2, PRXL2B, CHI3L1, ALDOC, COPG1, IFT27, PSMA6, AP3M1, GSR, JPT2, SCRN3, PRMT5, ZC2HC1A, RPL13, HSPA1L, MAP7, MEMO1, DPYSL3, RTRAF, DNAAF5, ANKS1A, PHKB, TECPR2, NBEA, EFTUD2, DDX5, VPS36, NCOA7, PEBP1, AKAP13, EXOC5, MATR3, PAK4, HSPB1, SULT1A1, SEC16A, POLR2C, ITIH1, TRAPPC6B, DYNC1I2, DNM2, OPLAH, PTGES3, EIF1, MAPT, UBE2V1, MAPRE3, LRP2, IPO9, SNAP23, EFHD2, KCTD14, ARF4, TUBB6, PSME4, RPA1, BUB3, DIP2C, LRRFIP1, DPYD, PSMG4, CARHSP1, AKAP9, ZC3HAV1, PICALM, MADD, SFPQ, PPID, HNRNPH1, MAP2K2, SETD3, BLTP3A, UFC1, ISYNA1, RSU1, CETN3, PUDP, PTK2, ANP32E, TSTD1, RBM12, HSPA2, ATXN3, AGR3, AFM, VPS4B, ATP6AP1, SNX2, AARS1, WDR37, HNRNPH2, PPM1A, IPO5, SKIC8, TSG101, PAWR, CCDC6, KHDRBS1, ARCN1, CA8, SERPINC1, TUBB4B, RSPH9, PITPNB, SARNP, DERA, RBM47, EML2, HNRNPA3, NUP93, COPB2, TXN, EIF2A, KLC1, GMPS, HNRNPR, CHKB, ARHGEF5, MPND, HECW1, NECAP1, PPP1R8, MYG1, RSPH3, AGL, CIAPIN1, ALYREF, UPF2, ARHGAP1, LAD1, PPFIBP2, TOLLIP, LNPEP, DOCK1, APOC3, FOCAD, LGALSL, DNAI7, PLCB4, SOD1, SNX18, RPL27, CLIC5, SIK2, HGS, DNAJB1, CLIP1, RABGEF1, ARRB1, ATP1B1, ANXA5, VASP, TUBA8, GORASP2, MAT2A, IGFBP5, ROPN1, CRIP2, GGA2, MYL12B, CAPZA2, PFKFB2, SNW1, PPAT, HYI, ADK, ANXA3, MPST, ARL2BP, TMSB4X, RTN1, SERPINB8, KLC3, ST13, BBS1, RANGAP1, UTRN, NUBP2, DNAAF19, RPL9, NTAQ1, SPTBN2, ALDH3A2, RPLP1, FGA, DYNC1LI1, PSMD6, DNAJA4, EXOC7, VNN2, CFD, GCC2, FKBP1A, EPHX2, PFKP, OPTN, FNTA, LHPP, RCN2, HMGCS1, HSP90B1, AGRN, NME5, VPS25, EIF3C, IRGQ, STK33, ASPSCR1, PSMG2, LRG1, FGGY, GOLM1, RAB5A, BOD1, DYNC1LI2, PPP2R5A, GTF2F2, VPS26A, PPM1B, WDR47, UBA1, INPP5B, LANCL1, NT5DC1, CLU, DDX39B, ATP6V1A, RNH1, PDZK1, GSTP1, PSMB3, ATXN10, FERMT2, TBCA, CCT3, VAT1, EML4, TUBB2A, CD2AP, HACE1, SCYL2, SNX5, SCRN1, DLG1, PTPN11, ARF6, RAB6A, PSMB7, HOOK1, RNF123, CARMIL1, VPS4A, IQGAP1, HOOK2, UTS2B, CLIC4, ASS1, ICA1, USP9X, GNG12, DNAAF9, DAG1, MTOR, PRPSAP1, TSC22D4, EPS8, USP10, STX2, TRIM28, FTO, PPM1F, CSAD, TRAPPC3, GSDME, CDC37L1, SEC24C, KIF3A, STXBP1, FNTB, MAP3K2, SEPHS1, ARHGDIB, HNRNPH3, DDX17, COG1, GAPVD1, GSTT2, MOB1A, RPS12, SERBP1, CCT4, CRK, AP3B1, GALT, EXOC6, LARP1, CNOT12, SERPINH1, NUDC, ERCC5, DNAH5, NUDT16, WASHC4, GGCT, USP14, SYNRG, PSMB5, UROD, PPP1R21, UBA3, GC, PSMC5, CSNK2A1, PRMT1, TOM1L1, ADIRF, THUMPD1, IMPDH2, CMPK1, RRM1, EXOC3, RPL22, HSP90AB1, EXOC1, GNA11, WASF2, INPPL1, NUDT15, EIF2AK2, VPS26B, TPMT, MYH10, ACTG1, AHSG, UBE2N, SKIC3, ATP2B1, ZMYND10, HERC4, PPP4R1, ARHGAP17, GRP, DOP1A, USP25, AP3D1, PDIA5, KNG1, CDKN1B, NMRAL1, SORD, SRP68, HS1BP3, ACTBL2, ARPC5, UBE2G1, ELAC2, AHCYL1, ATP6V1B2, BANF1, RNPEP, CASP6, CCZ1, ERP29, QSOX1, RAD23A, UBE4B, SERPINB5, OGA, FLNC, PDIA4, NHERF1, CCAR2, UBE2K, CDA, IQGAP2, NDRG2, PDIA6, PIN1, SH3GL1, TFG, UBE2A, NUDT12, VPS37B, HSP90AA1, GNL1, ZC3H15, PTGR1, GLUL, KLC4, API5, GLO1, ABRAXAS2, KRT7, ELOC, PPFIA1, CETN2, SRPK2, HTT, CASP8, SBDS, STAP2, KIF13B, NAPRT, PPIL4, DFFA, DEK, PI4KB, USP24, NR3C1, UBE2Z, HMGB1, NECAP2, PRKAB1, CAND1, RABGAP1, PKN2, CASP7, URI1, RPS17, RARRES1, KARS1, MVD, SULT1C4, SYNCRIP, TAGLN2, CCDC22, IFT20, ODAD2, USP5, CALD1, CUL1, YAP1, GAPDHS, OSTF1, HEBP1, PCBP2, NUTF2, RANBP1, PSMB10, POLR2B, AKR1A1, ARPC1B, ESD, CLEC3B, DDAH2, TBC1D1, EIF3M, CGREF1, SRP54, TNPO3, DNAH12, MAP2, TAGLN, ERAP1, CFB, ATIC, ABR, EXOC2, SMS, EXOC4, ADI1, DHFR, RAB10, VPS53, BLMH, PDE6D, HDLBP, EPPK1, ANXA2, EIF4A2, ALDH16A1, EIF3F, DNAAF3, GYS1, ARPC4, PRKAR1A, RRBP1, COPZ1, TXNL1, DYNC2I2, DDX19A, TOM1L2, PASK, SERPING1, GMPPB, ILK, KCTD12, NAP1L1, RPIA, UBL7, PAFAH1B3, SRI, PACSIN1, JUP, IST1, CDC42BPB, UMPS, TTR, PROM2, CUL2, CYRIB, CTSB, B3GLCT, CORO1C, EIF3G, PDCL3, PRKACA, FARP1, CTNND1, PPA2, UBE3A, GCA, PSMB4, FAM114A1, MICALL2, PM20D2, ROCK1, ADSS2, SEC24D, MAPKAPK3, GRB2, PLA2G4D, SMC3, MPP1, ALDOA, TPP2, UBE2Q1, HSPA1B, EIF2B2, PGAM1, CLNS1A, PPP2R1B, CMBL, PPP1R1B, ANXA8, PRDX1, YKT6, GPHN, RTCA, SEPTIN8, HDGFL3, TSC2, PSMD2, PLAA, OVGP1, NME9, LAMA3, NAPG, COL18A1, DHX29, STUB1, RPLP0, NIT1, KIF6, DNAH11, TXNDC9, TUBG1, EIF4EBP1, SPESP1, NIF3L1, PALS1, ASL, ALDH3B1, FRY, ADA, RAN, NEK1, CRBN, SART3, COPS2, PRKCSH, MSRA, LSM2, PBXIP1, BCL2L13, MYH14, SRM, HSPA4L, PALM2AKAP2, APOA1, PSMC6, SLC12A2, UGP2, NUDCD2, CHID1, ATP1A1, VAMP3, RALA, TTC1, VCL, PPP5C, TBCEL, RUVBL1, TPK1, PPP3CB, CASP9, NAXE, CRYM, HSPA5, OSCP1, TBCE, VPS37C
